Paper: PMC5578490 (part 2 of 2)
Source: Rummagene, which extracts columns of genes from supplementary tables. Genes are given as human symbols even where the study used another organism, and not in the table's order.

Column: pgen.1006879.s016.xlsx-Annotated_joint_peaks_txt-Nearest_Ensembl
Caption: datasets and recalled the peaks giving a total of 498 ETV1 binding regions (q-value <0.01)(**S1 Table**)  ETV1 binding regions identified from ChIP-seq analysis.Peaks are assigned to the gene with the nearest TSS.(XLSX)  Click here for additional data file
Genes (284): DCN, GBA3, CYB5B, ZNF281, MTMR2, SLC27A3, PTPN12, ODC1, FAR2, PADI1, ANGPT4, ABCA8, ACSL5, KLF4, TMEM17, LAMB1, FAM3C, SLC45A1, JAG1, DGKB, MACROD2, FNDC3B, S100G, TBC1D32, PTPN3, ST3GAL1, FOXD1, HAO1, PXN, AREG, TRIB1, TNS4, RNF43, MPZL1, ACTBL2, PMEPA1, PITPNC1, SSH1, CIMIP1, CITED4, GCNT4, WNT7B, SAT1, CDH6, DNAAF2, ITGB1, PCMTD2, HS3ST3A1, LCOR, ANXA5, BOLA3, WNT11, KIAA0040, EPHA2, SOCS3, CAMK2B, ADGRL4, NTMT1, ZSCAN20, MAP3K7CL, IZUMO1R, ATOX1, TRIM55, MROH6, SORCS1, THSD4, HDGFL1, EGFR, NFATC2, IPO8, ITGB5, WWTR1, BCL2L1, CLDN2, LDLR, KCNMA1, NPAS2, HES1, KCND2, NTSR1, AMN1, BTN3A2, ANTXR2, TMEM255B, COL22A1, PRF1, SALL1, SLC15A2, NR1H2, DUSP5, ASB7, PLEK2, SERP2, MYEOV, TMEM200A, TANGO6, CLEC3B, PADI3, NR2F2, CDKAL1, DCTD, TRPM8, IER3, TNRC18, ARHGAP12, IQCJ, CDKN2B, PRKAR1A, KLK5, ASAP2, NTM, CACNG6, METTL5, CDC42EP4, TEX10, OXA1L, EGLN3, DAPL1, NT5E, APBB2, SEPTIN9, ITPRID2, BMP4, TNFRSF12A, SFSWAP, ADCY8, HMGA2, MRPS16, NKX2-3, RPS26, DDR1, RBFOX1, TBC1D19, DRD1, DPY19L1, NRP1, SUSD2, BCAR1, IRAG1, ACTB, CD22, DHRS3, PDE1C, TICAM1, THBS2, MLN, ITGA2, COL13A1, FSTL5, MAPK13, SYCP2, AKAP12, ANGPTL2, AXL, BMPER, PPP1R18, TSEN2, MUC2, LIF, ADAM19, FOXG1, CUL2, ATP6V0A4, PDE8A, CFLAR, ERCC1, IL1B, SEMA3C, ETV4, CCDC71L, MERTK, GPX1, TXK, IGSF6, IER2, TEAD1, CDC42BPG, ZNF337, DLC1, DLX2, FST, ERRFI1, UPP1, DCBLD2, NCOR2, NTNG1, TERF2, SERPINE1, ELP4, RAD51AP2, TNPO3, OR1D5, SRGAP1, VEGFC, TENM4, IL17RD, KRABD4, AGO2, ADAP1, COLGALT2, ANXA10, AFAP1, ADORA2B, ARHGAP27, HIF3A, LTBP2, SLC38A4, PLCXD2, MCM7, VMP1, ZPLD1, BAIAP2L1, GRB10, NCKAP5, TCF7L2, SMAD3, FAT1, STK17A, ACP7, TGFBR2, PLEKHG2, AKR1E2, ASB4, IKZF2, RBPJ, FERMT1, ST3GAL4, ASAP1, SOX9, FRMD3, SLC4A3, MSRB3, DKK1, MOSMO, RPE65, DLK1, SPRY4, SIGLEC15, MFHAS1, MUSK, CMTM7, ANKRD13D, ZNF165, CDC42SE1, PMAIP1, ASB2, MALL, TOP1, GGA1, SEMA3D, MTHFD1L, FGF1, ZFP36L1, FAM107B, MTAP, BCL10, TNFAIP3, POU2F2, DUSP6, ATG7, H4C8, CTSB, REN, SLC14A1, OXR1, SPP2, RIN2, LRATD2, EBNA1BP2, TNFRSF6B, NAIF1, KCNF1, GRM3, F3, BDNF, GDNF, PLIN3, SH2D3A, EVPL, CLTC, FOXQ1, IL10, RP1, SGIP1

Column: pgen.1006879.s017.xlsx-Top_ETV1_downregulated_genes-Gene_Symbol
Caption: SV40 large T antigen transformed oesophageal cells and OE33 (OAC-derived cells) by microarray analysis (**S2 Table**)  Microarray analysis of gene expression in HET1A, HEEPIC and OE33 cells and OE33 cells following ETV1 and ETV4 depletion.Relative expression in each cell line/condition, and fold changes and associated P-values for the indicated comparisons are shown in tab 1. Tab 2 shows the genes that are significantly changed upon siETV1 treatment and the changes in their expression following treatment of OE33 cells with DN-FOS constructs.(XLSX)  Click here for additional data file
Genes (723): NPM3, METTL17, PRSS3, LIPT2, SUGP1, ZFP37, TRABD, CTU1, TAS2R10, SPARC, NANOS1, STOM, AUP1, NCAPH2, PMM1, PUDP, SNRPD2, GNG11, ELOF1, SLIT3, DDX23, CHPT1, SPDYE5, GREM2, TMEM115, HAX1, VHL, LIF, WDR4, CDK4, HAUS1, DCTPP1, ARMC6, FNBP1, VASP, FHOD1, AGRP, THY1, NGDN, STAT6, FKBP8, NKX6-1, DUSP1, RAF1, FAU, CD2BP2, FHL1, ALYREF, PHPT1, IGFL3, FOXB1, FASTKD4, ISOC2, EIF4G1, PDCL3, MME, H4C5, MRPL51, EXOSC1, TARM1, FBXO5, COX5B, HDHD5, NELFB, GOLGA3, H2AC8, TXNRD2, DUT, PPRC1, BRI3, U2AF1, MMP1, HAS2, KRT80, NSG1, COX5A, TIMM10, MSRB2, HLA-DOB, COASY, POLDIP3, DPM3, NDUFB7, ARL9, DDX28, SGTA, CHMP1A, NUP85, TMA7, CPA4, CCDC167, RPP25, AHCY, MPI, TUSC2, H2AC4, ZNF665, SCYL1, ETS1, DHRS9, DNLZ, DUSP2, ATP5MJ, TIMP4, EIF3D, CENPV, PDRG1, ZNF429, FAH, SLC16A9, RRS1, NDUFAF4, OXSM, HSD17B10, EIF3F, CCNB2, PMVK, WHR1, ERH, SHLD2, POLD1, S100A16, EMC6, SDHC, ZNF850, DSEL, PCID2, PIMREG, C6orf47, RPL7, C11orf71, UQCC3, HIGD2A, H2BC9, TEX10, LYSET, SLC35B2, TK1, NAP1L5, GINS2, MAD2L1BP, MTG1, TAGLN3, DUS2, XAB2, KRTAP13-1, PSENEN, DCTD, PIGY, USP17L2, SDHAF3, POMT2, PFDN5, PPP1R15A, CDK2AP1, H4C4, KLHL21, STC2, MILR1, COQ4, ZNF71, AKR1C2, LSM2, PLEKHO2, NDUFB10, SMPD2, METTL1, UCP2, PTGES2, IL33R, CCT7, SS18L1, E2F1, ANXA10, IGFBP7, CCN2, MRPS24, STYXL1, PARVB, H2AC12, IVL, MRGBP, GDF15, NQO1, SELENOO, RAB32, PRELID3A, ARPC5, LY6K, ELOVL5, KAT2A, IL1B, UTY, KCNAB3, H3C13, OTUD1, TSEN54, DGCR6L, EZH2, SPACA9, GPX1, RAB5IF, FLNC, BOP1, CSNK1A1L, DDT, UBL5, CHMP6, PDSS1, AAR2, HBEGF, SPATC1L, PNPLA4, NOL12, RHOXF1, ELMOD3, SLC25A30, SMARCB1, AKR7A2, CDC45, ZNF613, ZNHIT2, SFT2D2, CUTA, SLC16A3, QRFP, RRP8, CNOT9, RPS4Y1, ATXN10, PTPRS, MRPL24, HAUS8, BRMS1, CENPM, TMEM98, ZNF544, TUBB6, PGBD5, TSPYL4, H4C2, RNF185, H2BC17, EDEM3, GFER, RAB6C, RPP25L, GPR75, H1-2, OR8B8, RAB35, TTC9B, NOG, NARS2, H3C11, SEC13, NIP7, LRP3, AMIGO2, FOXF2, UQCC2, ZNF83, MIS12, PRMT5, ORAI2, CNP, NRARP, AIP, RPL3, TSR3, MLLT1, VAMP8, TMEM158, ADI1, RRP9, DEMA1, HNRNPA0, ZNF717, RAB12, ZNF585B, TDG, CA12, PRPF31, AADAC, DIAPH1, LAMTOR5, SPHK1, FOXC2, TFIP11, PARL, GTF2H3, GTF2F1, ZNF607, DUS3L, GTF2H2C_2, H3-4, ANTXR1, HMBS, H2BC3, LMF2, ZNF391, ADNP2, CHFR, CIB1, PYROXD1, ZNF211, H2BC26, DESI1, IKBKE, CYP1A1, ZNF703, ATF1, NT5DC2, ID1, MRI1, ZNF493, MRM1, NKX1-2, H3C15, BYSL, ZNF112, H2AX, OTUD6A, PRMT6, GTF3C5, UQCRQ, IGFBPL1, C5orf63, SVBP, IFI44L, ACOT1, SLC35G1, VKORC1, GRPR, DPYSL3, CCDC137, ZNF837, PPIF, RPL39L, NDUFS3, EXOSC4, MYBBP1A, CLN6, MRPL14, UPK1B, PRPF19, LGALS1, POMP, LRRC25, COX14, ATF4, ILF2, SNX17, AP1S1, GPR52, CDCA8, ADRB2, NECTIN1, RPL30, PEX39, TUBB4A, RNF180, OR8D2, RXRA, SLC25A38, MSTO1, TXN2, MAPKAPK2, S1PR3, FUOM, AKR1A1, FANCE, MFSD2A, NDUFV2, SNRPB, DKK3, TMEM147, POLR3K, THAP11, FBXO45, CDY2B, ZNF513, LDOC1, NUBP2, GAL, SRI, MCRIP1, IFNE, ARHGAP44, KIRREL1, ZNF768, PSMA2, DDX3Y, PLEKHJ1, MRPL12, SCAMP3, MED27, RPSA, H2AC14, MRPL40, MLH3, MRPL37, FAM20C, FAM229B, DDIT3, OR14J1, H4C12, ENDOG, EFNA5, SELENOW, GLMN, MAOB, GPR101, KIF22, TLR4, PYGB, IL1A, SLC7A11, ZBTB9, PELP1, MGST1, ZNF91, MAP2K2, MRPL47, ZNF502, HSPA2, MLX, HMGA2, PCGF6, C18orf21, FOXRED1, SSNA1, PHLDA3, EIF3I, BMERB1, RPL41, DDX39A, H3C4, ITFG2, SLC20A1, PARP1, DNER, GET3, VCAN, DDX54, FGF5, TTC38, MCAT, RPLP0, DNAJA3, NAXE, MRPL11, YARS1, MCM2, GCLC, WWC3, ERCC6L, POU4F1, COX6B1, TRMT112, ZC3H10, GSC2, PRAF2, BNC1, POLR1H, SDHAF2, FBL, RRP7A, PLXNA2, C19orf33, EVC, HOXA5, IGFBP4, H2AC21, ZNF134, TSPO, MYBL2, NMT1, LOXL2, MLXIP, EREG, ZNF26, USP18, UFC1, ARFIP2, MRPS7, H3C12, AKR1C1, YKT6, RXFP3, POMGNT2, USF1, PHF5A, B4GALT6, TAF9B, C1orf122, PLEC, GAL3ST3, UBXN1, FSCN1, BAK1, LHX2, AEN, SERF2, ZNF141, MRPL41, MANF, FABP5, LGALS7, CCDC71, DHRS11, H3C1, CXCL8, FIS1, RPS4Y2, SNRNP40, TUBA3E, GNA15, ZNF649, DIPK2B, HDAC3, NDUFB11, ELP5, PFDN1, YAE1, TMEM167B, SLC25A15, GALR2, PRDX1, TUBA3C, GSDME, THOP1, TP53RK, MAT2B, TFAP2C, OR10H4, NEURL2, THOC5, SNAPIN, FSTL1, NFKBIB, ZNF773, FECH, DNAJB9, RPL15, INKA1, ATP5ME, RTL10, RRP12, SPOUT1, DNPH1, ARF5, B4GALNT1, CKS2, S100A6, ZNF711, POPDC3, PSMG3, ZNF420, DPH2, ETFB, SCX, MRPS21, PYCR1, HLA-A, UBE2S, ZNF174, DPH7, CNTNAP3, SEC61B, CYB561D2, PXMP2, COX4I1, FGF2, SLC25A11, MRPS15, TMSB15A, CLMB, PDXP, ZNF221, B3GALT6, YDJC, RCC1L, RANGAP1, H4C1, ZNF69, FBXO25, PARK7, NEK7, ATAD3A, TEAD4, GAMT, TAS2R3, DEPDC1B, ABCG2, RDX, SLC47A1, CCN1, RPL24, H2BC11, SEMA5A, ETV1, TMEM208, RANBP1, CHAC2, KCNIP3, DEDD2, JUN, POLR2L, PET100, PINLYP, SPRYD4, SLC3A2, DCUN1D3, USP9Y, NPAP1, SPCS2, ARL16, ESRRA, ZNF814, ZFP36L1, GNPDA1, C1orf74, SACK1D, PSMB6, CNTNAP3B, MSRB3, FEM1A, WTIP, NIT2, NOP16, RHOT2, DCTN2, SF3B5, KCNF1, ADNP, ANKRD18B, BRK1, FAM43A, ZNF573, MRPS11, ANAPC15, TMPRSS11E, ZNF121, MRPL48, H1-3, GTF3C6, AP5S1, BASP1, ZNF304, H1-5, RNF26, OTUD6B, H2AC17, ASB1, TUT1, TUBB2A, ZFY, RPL27, ZC3H7B, SPC25, SPATA18, SPRYD3, EEF1E1, CCDC51, STAMBPL1, MYG1, ZNF675, TAX1BP3, QPCTL, ZNF567, PRDX5, AURKB, UQCR10, TPI1, CYP27C1, MYPOP, PHETA2, NOC4L, MARCKSL1, REEP4, TRA2A, PRRX2, KLHL28, ADSL, DIP2B, RBM19, MIEF1, YJU2B, PHGDH, DRG1, NMB, RPS10, CARS2, ZSCAN12, RNF43, CD320, SFPQ, B3GNT9, PGAM4, LMAN2, G6PC1, AOC2, CAVIN3, STMP1, SAMM50, DEFB119, FGD1, KTI12, SULF2, ELOVL4, POM121, CCDC8, ZNF530, XYLT1, MTHFS, SLC33A2, POLR2H, NPTN, HRH2, VDAC3, CCR10, CAPZA1

Column: pgen.1006879.s022.xlsx-Diffaccessible_tagcounts_allsam-Gene_Name
Caption: cells indicating that the cancer cell genome is generally in a more open state (**S7 Table**)  Chromatin accessibility regions showing differential accessibility in OAC-derived patient samples.Columns H-P show normalised Tn5 cutting frequency within each indicated chromatin regions in each of the indicated tissue samples from normal tissue (N) or OAC tumour samples (T). Regions are included that show significant differential accessibility (5 fold difference in tag counts; p-value <0.05) between the normal and the cancer samples.(XLSX)  Click here for additional data file
Genes (659): GDF2, C6, SLC2A12, MISP, HSPB8, CA4, COL1A2, SDHAF4, EPB41L4B, GADD45A, TAF2, ATP13A4, LRIG3, PRKCD, BPIFB1, SLC39A10, CDH6, GUCY2F, ANG, AGPAT2, JAK2, MTRR, CLIP2, CCKBR, ALAS1, PDZD2, QRFP, CUX1, IQCE, VEGFA, RELT, ZNF648, MANBAL, VDAC1, SLC20A2, RD3, ADRB1, NPAS2, FGD4, GCOM1, BCAS1, KIF26A, HAS2, PDGFA, OMP, PTPN12, MAP10, ZNF710, CLMN, SEMA3C, DSP, GRIN1, TSHZ2, TRIOBP, TMEM184A, MARCKS, MRPL33, B3GNT6, TRABD2B, EHMT1, FZD5, ZNF143, NEK10, SEC16B, LPIN1, NGEF, SLC39A14, PID1, C12orf43, ETS1, B3GLCT, ZNF703, GRAMD1A, AUTS2, COX7A1, CREB1, BRD9, AMBP, FGF3, ETV6, GSN, HNF4A, CYSTM1, GPA33, OXR1, NRARP, PARP12, DIRAS3, DACT2, ZNF233, DOCK7, YES1, ADAP1, RNF133, MATN2, RBBP8, GOLM1, COX19, ARHGAP42, PIK3C2G, NFKBIZ, CHKA, PROS1, PLCE1, C6orf58, PROM1, ACOT13, COL12A1, PRELID2, EPN1, MAB21L2, CNNM3, LIFR, PTPN1, DRC8, SUCLG1, KANK1, TRPS1, ZHX2, ANO1, ADGRG7, NPBWR1, ZDHHC14, PKN2, FADD, PTMA, SLC35D2, EEF1E1, SGK2, PNMA2, PHF3, STK39, MOGAT2, DMRTA2, ARHGEF38, PKDCC, RGS2, NEK6, RPS6KA2, BMP2, RETREG1, CFAP90, TNKS, AGAP1, FUT4, NAT16, PTPRZ1, UGT2B15, MACF1, VIPR1, GALNT7, NOL4L, BFAR, PRKAA1, ZFP36L2, KLF4, TDRD3, GPR37L1, PCSK1, C9orf85, GDPD4, PRKCA, SLC28A2, CRABP1, TPM1, MKI67, PAQR8, RALGPS1, SIGLEC15, DPY19L1, ITGB6, LGMN, FOXD2, HES1, EXTL3, ZFP64, SPATS2L, NRP1, SLC52A3, ELF3, TGFBR1, FYN, RAPGEF2, GPRC5B, TSEN2, ERI1, BCL2L11, SRRM3, SPANXN1, TMEM176B, TNS3, LGALS4, MACC1, SPAG17, HAAO, CLDN23, NR0B2, DHX15, GATA4, SUN1, GOLGA4, KAZALD1, IPMK, ARL14, B3GNT5, SOCS6, KIF13B, SLC12A7, NRIP1, MERTK, EFEMP1, DAB2IP, PIP5K1B, SYBU, SLC38A8, LYSMD2, TSPAN15, FOXL1, ADD3, ANK1, BCL7A, KLF5, ALK, MAP4K4, LANCL2, HAPLN1, CDK14, RAB20, SH3PXD2A, SRI, CFL1, GPT2, PARD6B, SACK1C, SSTR1, CATSPERB, CASZ1, DDX60, NEDD1, NXT1, SLC16A7, ASTN2, GNA12, ADGRL3, KNOP1, ZNF217, JAG1, CCDC190, PKP2, BDH1, GPR68, PDE1C, CDH18, ZC4H2, IL17RE, ALG10B, SNRNP48, SLC25A3, PTPN11, KLHL29, TRNP1, PROCR, SLC22A2, PNKD, ARHGEF16, BCL11B, NKAIN3, SYNE3, SAMD5, KLHDC4, TGDS, ANKH, LRP5, NRN1, SPATA45, EPHA3, PTP4A1, SLC44A4, INPP4B, MEI4, HTR1B, TSPAN8, MTFR1, VOPP1, HNF1B, RESF1, RFLNA, MYO15B, GATA6, TJP2, SBDS, DNASE1L3, SNX16, APBB1IP, CBR4, TNFRSF10D, TMEM200A, BICC1, LEPROTL1, VILL, YWHAG, AK4, ITPR2, PDIA6, TMCO1, PLEKHB1, PRXL2B, FLNB, CLVS1, POFUT1, ZNF793, SEL1L3, PTGER4, ELAPOR2, CLDN18, HMCN1, ERBB3, SLC3A1, KCTD14, KRT8, TIAM2, ZNF827, TRIO, CGN, PRR15L, XYLT1, SGSM3, KIF12, DAPK2, EPCAM, LEFTY1, ARSD, ASPRV1, CCDC183, KLF13, LIG4, SPHK2, ITPRIP, B4GALT4, LYN, SLC9A8, PRELID3B, MORC4, SCOC, GCNT3, HNRNPA3, POLD4, LMTK2, SLC17A5, MGST3, ENTREP2, DCUN1D4, HTR2B, CELF1, CELSR3, SEMA3B, DNAAF2, SPMIP4, TMEM33, KLF6, BAAT, MYEOV, HINT1, RHOF, PIWIL4, ETNK1, SLC7A1, GUCD1, EDN3, INO80D, BFSP2, LCA5, CDH9, CHRM3, AXIN1, ERLN, CLEC11A, FBLIM1, TEP1, CDH12, STK24, TMEM181, CYP51A1, IGFBP2, GSE1, CLDN12, IQGAP2, LPIN2, KCTD8, HEPH, PROCA1, SLC28A1, NDUFC2, CC2D2A, NQO1, MOAP1, CEACAM16, PTPN3, WFDC11, POMGNT2, FAT1, OR2K2, BDKRB2, TBC1D5, TMEM139, PTGIS, LRRC4C, CYBRD1, MXI1, ANKMY2, GNA14, MANSC1, TMEM185B, PIGR, SULT1E1, BNIP5, CXCL3, FBP2, BCL2L1, SLC2A2, XIRP2, AXIN2, HPS4, SPOCK2, SH3BGRL2, SP110, LSM6, HHLA2, ATP11B, STPG4, CSMD1, NKX6-2, PRUNE2, PPP1R3B, CHMP4C, PRKAG2, CNDP2, PELI2, AGR2, GRAMD1B, SRC, PTPRU, DIXDC1, EDN1, SYNE1, SH3TC2, EPS8L3, TMEM132B, VAV2, ALDH1A1, BANF2, ABHD2, FOSL2, BBOX1, ARHGEF37, CTNNA3, PSMD1, CRIM1, SMPD3, HS3ST1, ANXA10, CREB3L1, FGFBP3, TOX3, AHR, MYO7A, TTC39B, PTPRD, SLC13A3, AGR3, PRKCH, WFDC5, LRFN2, SEC23A, FAM174B, TBL1XR1, FUT8, PLOD2, ETV3, PLEKHA6, MCTP2, NT5E, SPATA31C1, RIPOR3, ANXA11, PAK1, ACER2, UCK1, PLSCR2, HGF, CLDN3, ZNF471, CTLA4, ATF7IP2, CEBPD, WWC1, CAPN5, THOC2, WASHC3, PAX8, DUSP4, FOXP4, SYT5, CABLES1, ADNP, SYNJ2, SYDE2, PMM1, TESC, CAPN8, CDH17, SYTL2, RASAL1, IHH, SLC39A4, MYLIP, FAM107B, PAX6, PPP1R16A, GRID2, RNF103, GALNT4, ANTXR2, RHEX, ASXL3, PACRG, TMEM45B, GBE1, KPNA7, LPIN3, DMAC1, ZAR1, CA2, SPIRE2, EFNB2, ST6GALNAC4, ZNF618, RNF43, DEPTOR, INAVA, DCAF8L1, MYO10, MSI2, FHAD1, GPR39, MICAL2, MXRA5, PRAG1, CGGBP1, MBOAT1, PLA2G10, ICAM2, TMEM123, SMIM5, FOXP1, SESN1, SULT1C2, GSC, EPS8, TBX15, KBTBD11, CDK5RAP3, BMP5, CCDC34, PPP1R3A, ADGRG6, ACHE, CTRC, DOK4, RNF121, KLHL35, TMPRSS7, BLOC1S4, DUSP26, SLC9A3, HRCT1, GSS, DGKD, COBL, SLC44A1, SRD5A1, CCL28, CLDN4, AOC1, GRK5, NDRG1, PMEPA1, LLGL2, OLFM3, FGF10, TAB2, SPAG16, OCSTAMP, RHPN2, RBM33, KLHL25, CSMD3, TRIM2, TMEM144, AMN1, TRANK1, PPP1R15B, ARPC2, CHST5, ACTR3, ATP2B1, C1orf141, EEF2K, EPHB3, SH2B2, DAD1, APOLD1, BAIAP2L1, IPPK, FRY, CD2AP, TNFSF15, ABCA13, NRSN1, NSMF, QSOX1, VCY1B, SKIL, CXCR3, RBCK1, SIK2, AEBP2, NFATC2, NUMB, ODC1, ATP9A, SHANK2, ZBTB10, RAI14, APPL2, JADE1, MTERF1, PCSK5, BLNK, DUSP6, SLC40A1, TENT5A, ZDHHC5, FOXA2, GCNT1, ABCC3, RND3, PGCKA1, MTARC2, OTC, PEG3, HTR3B, PRSS8, LBH, TMEM168, LRCH1, ST18, DHFR2, RASL11B
